Paper: PMC8248343
Gene lists read by software from the paper's tables and supplementary files (Rummagene). Names were converted to human gene symbols, whatever the organism studied; row order is not kept.

Column: fgene-12-673319.nxml--Gene
Caption: 12 were up-regulated (log2FC > 1), while the rest were down-regulated (log2FC < −1) (**Table 2**)  A total of 24 autophagy-related genes identified in TCGA data setNRG2PARK2MAP1LC3CNRG3TP53INP2HSPB8FOSPINK1CCL2NKX2-3DIRAS3PTK6BIRC5EIF2AK2ITGA6SPHK1IL24APOL1ITGB4ITGA3FADDNRG1IFNGCDKN2A
Genes (24): FOS, PRKN, HSPB8, BIRC5, APOL1, NKX2-3, IL24, EIF2AK2, SPHK1, DIRAS3, ITGB4, ITGA3, TP53INP2, MAP1LC3C, FADD, CDKN2A, NRG1, NRG2, CCL2, NRG3, ITGA6, PTK6, IFNG, PINK1
